Paper: PMC12490075
Gene lists read by software from the paper's tables and supplementary files (Rummagene). Names were converted to human gene symbols, whatever the organism studied; row order is not kept.

Column: 12870_2025_7436_MOESM4_ESM.pdf-0-Unnamed_3
Genes (5): C3, C4A, C7, C9, PLAC8

Column: 12870_2025_7436_MOESM4_ESM.pdf-0-Unnamed_5
Genes (5): BBS9, C2, C5, C6, SUPT20H

Column: 12870_2025_7436_MOESM4_ESM.pdf-0-Unnamed_6
Genes (5): BBS9, C12orf57, C6, C9, SUPT20H

Column: 12870_2025_7436_MOESM4_ESM.pdf-0-Unnamed_8
Genes (5): BBS9, C2, C5, C9, PLAC8

Column: 12870_2025_7436_MOESM4_ESM.pdf-0-Unnamed_10
Genes (5): C2, C6, C7, C9, SUPT20H

Column: 12870_2025_7436_MOESM4_ESM.pdf-0-Unnamed_11
Genes (7): C12orf57, C2, C3, C4A, C5, C6, PLAC8

Column: 12870_2025_7436_MOESM4_ESM.pdf-0-Unnamed_12
Genes (5): C12orf57, C4A, C5, C6, C7

Column: 12870_2025_7436_MOESM4_ESM.pdf-0-C1
Genes (11): BBS9, C12orf57, C2, C3, C4A, C5, C6, C7, C9, PLAC8, SUPT20H
